Source: Rummagene, which extracts columns of genes from supplementary tables. Genes are given as human symbols even where the study used another organism, and not in the table's order.

Genes (306): A2M, ABL1, ADCY5, AGPAT2, AGTR1, AIFM1, AKT1, APEX1, APOC3, APOE, APP, APTX, AR, ARHGAP1, ATF2, ATM, ATP5PO, ATR, BAK1, BAX, BCL2, BDNF, BLM, BMAL1, BMI1, BRCA1, BRCA2, BSCL2, BUB1B, BUB3, C1QA, CACNA1A, CAT, CCN2, CCNA2, CDC42, CDK1, CDK7, CDKN1A, CDKN2A, CDKN2B, CEBPA, CEBPB, CETP, CHEK2, CISD2, CLOCK, CLU, CNR1, COQ7, CREB1, CREBBP, CSNK1E, CTF1, CTNNB1, DBN1, DDIT3, DGAT1, DLL3, E2F1, EEF1A1, EEF1E1, EEF2, EFEMP1, EGF, EGFR, EGR1, EIF5A2, ELN, EMD, EP300, EPOR, EPS8, ERBB2, ERCC1, ERCC2, ERCC3, ERCC4, ERCC5, ERCC6, ERCC8, ESR1, FAS, FEN1, FGF21, FGF23, FGFR1, FLT1, FOS, FOXM1, FOXO1, FOXO3, FOXO4, GCLC, GCLM, GDF11, GH1, GHR, GHRH, GHRHR, GPX1, GPX4, GRB2, GRN, GSK3A, GSK3B, GSR, GSS, GSTA4, GSTP1, GTF2H2, H2AX, HBP1, HDAC1, HDAC2, HDAC3, HELLS, HESX1, HIC1, HIF1A, HMGB1, HMGB2, HOXB7, HOXC4, HRAS, HSF1, HSP90AA1, HSPA1A, HSPA1B, HSPA8, HSPA9, HSPD1, HTRA2, HTT, IFNB1, IGF1, IGF1R, IGF2, IGFBP2, IGFBP3, IKBKB, IL2, IL2RG, IL6, IL7, IL7R, INS, INSR, IRS1, IRS2, JAK2, JUN, JUND, KCNA3, KL, LEP, LEPR, LMNA, LMNB1, LRP2, MAP3K5, MAPK14, MAPK3, MAPK8, MAPK9, MAPT, MAX, MDM2, MED1, MIF, MLH1, MSRA, MT-CO1, MT1E, MTOR, MXD1, MXI1, MYC, NBN, NCOR1, NCOR2, NFE2L1, NFE2L2, NFKB1, NFKB2, NFKBIA, NGF, NGFR, NOG, NR3C1, NRG1, NUDT1, PAPPA, PARP1, PCK1, PCMT1, PCNA, PDGFB, PDGFRA, PDGFRB, PDPK1, PEX5, PIK3CA, PIK3CB, PIK3R1, PIN1, PLAU, PLCG2, PMCH, PML, POLA1, POLB, POLD1, POLG, PON1, POU1F1, PPARA, PPARG, PPARGC1A, PPM1D, PPP1CA, PRDX1, PRKCA, PRKCD, PRKDC, PROP1, PSEN1, PTEN, PTGS2, PTK2, PTK2B, PTPN1, PTPN11, PYCR1, RAD51, RAD52, RAE1, RB1, RECQL4, RELA, RET, RGN, RICTOR, RPA1, S100B, SDHC, SERPINE1, SHC1, SIN3A, SIRT1, SIRT3, SIRT6, SIRT7, SLC13A1, SNCG, SOCS2, SOD1, SOD2, SP1, SPRTN, SQSTM1, SST, SSTR3, STAT3, STAT5A, STAT5B, STK11, STUB1, SUMO1, SUN1, TAF1, TBP, TCF3, TERF1, TERF2, TERT, TFAP2A, TFDP1, TGFB1, TNF, TOP1, TOP2A, TOP2B, TOP3B, TP53, TP53BP1, TP63, TP73, TPP2, TRAP1, TRPV1, TXN, UBB, UBE2I, UCHL1, UCP1, UCP2, UCP3, VCP, VEGFA, WRN, XPA, XRCC5, XRCC6, YWHAZ, ZMPSTE24
Column: Table_2.xlsx-Table_S1-Unnamed_1
Caption: AGs were identified and obtained from the Human Ageing Genomic Resources and listed in **Table S2**  Click here for additional data file

Genes (11): DGAT1, GAPDH, GCLC, HSPA8, IL2RG, JUND, NFKBIA, PCMT1, PIK3CA, PLAU, PTK2
Column: Table_3.doc-0-Supplementary_Table_3_qPCR_primer_sequence
Caption: Mix (Yeasen, Shanghai, China). All primer sequences used for qRT-PCR can be obtained in **Table S3**  Click here for additional data file

Paper: PMC8716799
